Paper: PMC6952537
Gene lists read by software from the paper's tables and supplementary files (Rummagene). Names were converted to human gene symbols, whatever the organism studied; row order is not kept.

Column: v1.xml-Table_3-Primary_ARP_CP_susceptibility_genes
Genes (25): PRSS2, IL23R, CYP3A5, CPA1, OPRM1, CYP3A4, CFTR, IL22RA1, HTR2A, LPL, APOC2, CYP2C19, IL22, CYP2D6, PRSS1, OPRD1, IL22RA2, CEL, CASR, IL10, PRSS3, APOA5, GGT1, COMT, SBDS
